Source: Rummagene, which extracts columns of genes from supplementary tables. Genes are given as human symbols even where the study used another organism, and not in the table's order.

Genes (263): ABLIM2, ADAMTS17, ADAMTSL1, ADAP1, ADARB2, ADGRL3, AGAP1, AHRR, ALDH7A1, AP2A2, AQP12A, ARHGAP18, ARHGAP33, ASIC2, ATP11A, ATP8A2, ATP8B4, B3GNT3, BDKRB2, BMF, BMP7, BRSK2, BTNL3, BTNL8, C2CD2L, C3, CACNA1C, CACNA1E, CATSPER4, CCDC146, CCDC3, CCDC66, CCDC89, CCL4L1, CCND2, CDC40, CDH13, CDH22, CELF4, CFAP161, CFAP46, CFAP65, CHCHD4, CHCT1, CHL1, CHN2, CHORDC1, CHST1, CLIC6, CNTNAP2, CORO2A, CORO2B, CREG1, CRISP2, CRKL, CRTAC1, CRY2, CSMD1, CYP4F12, CYP4V2, DAB1, DEF8, DHRS7C, DLG5, DNAJB13, DOCK1, DPF1, DUS2, DUSP3, ELFN1, ENPP7, ERICH1, EVPL, F11, FAM13C, FRG2B, FRK, G6PC2, GABRR2, GALNT9, GDF7, GFPT2, GNE, GRIA2, GRIA4, GSC2, GSDMD, GSTT4, GUCA1B, HECW1, HIVEP3, HLA-B, HLA-DQB1, HOOK2, HTATIP2, IFT43, IGF2BP1, IL1R1, ILDR1, JPH3, KAZN, KCNE4, KCNIP4, KCNJ10, KCNK10, KCNN3, KCNQ2, LAMA1, LCE1D, LCE3B, LCE3C, LCLAT1, LHX6, LIPA, LOXL2, LPL, LRRC32, LUC7L3, MAD1L1, MCC, MDGA1, MECR, MFGE8, MFHAS1, MTUS1, MYF5, NCKAP5, NDC1, NEDD1, NFATC2, NIN, NKAIN3, NLRP1, NRG1, NRP2, NRXN1, NSMCE4A, NTM, NTN1, NUBP1, NUP35, NXN, OPCML, OR10H1, OR10Q1, PALLD, PAMR1, PCDHA1, PCDHB5, PDE11A, PDE5A, PDXDC1, PDXK, PFKFB3, PGBD5, PIK3C2B, PIWIL1, PIWIL2, PLCD3, PLEC, PLEKHA1, PM20D1, POLE, PON1, POU2AF2, POU2F3, PPM1B, PPP1R3G, PPP2R5E, PPP4R2, PRDM9, PRPSAP1, PRSS3, PRTG, PSMB2, PTPRN2, PTPRS, RAD51B, RANBP17, RAP1GAP2, RASEF, RBP4, RGMA, RGMB, RGS14, RHOJ, RIMBP3, RNF169, RNF17, RPF2, RUFY1, SACK1D, SBF2, SCG3, SFMBT2, SH2D1B, SH2D4B, SHANK2, SIAH3, SIGLEC9, SLC16A9, SLC2A9, SLC38A4, SLN, SMYD3, SNAP47, SND1, SORCS2, SOX9, SPMAP1, SPON1, SST, STK32C, STK38L, STMP1, SULT1C2, SUN1, SUPT3H, SVIL, SYBU, SYNE1, SYNJ2, SYT6, TACSTD2, TAF13, TAFA5, TANC1, TARP, TAS1R2, TBC1D22A, TBPL2, TBX4, TEX29, TLE1, TMEM121, TMEM132E, TMEM18, TMEM63B, TNFAIP8, TNFRSF19, TNS3, TOP6BL, TRIML1, TUBA3E, TYW1B, UBE2I, UBE2W, UHMK1, USP18, WASHC2A, WDFY3, WDR25, WNT2B, WNT4, ZAN, ZC3H4, ZCCHC14, ZDHHC4, ZNF251, ZNF385D, ZNF502, ZNF717, ZUP1
Column: sj-xls-3-mpx-10.1177_1744806920966902.xls-Table_S2_DMR-gene
Caption: sj-xls-3-mpx-10.1177_1744806920966902 - Supplemental material for Enrichment of genomic pathways based on differential DNA methylation profiles associated with chronic musculoskeletal pain in older adults: An exploratory study  Click here for additional data file

Paper: PMC7711149
